Source: Rummagene, which extracts columns of genes from supplementary tables. Genes are given as human symbols even where the study used another organism, and not in the table's order.

Genes (10): KLF15, STAT3, SIRT3, MYC, AGO2, LIF, TIMP1, DAP3, VEGFA, CHUK
Column: 41598_2022_12763_MOESM9_ESM.docx-3-Upstream_regulator
Caption: Supplementary Tables

Genes (41): CCER2, RCN3, ALG13, ACADVL, PDK4, ANKRD23, IRF3, JMJD7-PLA2G4B, KDM4C, KLHDC4, ST14, XPA, RNF166, MRE11, SPINK4, AKR1B1, AP4B1, SLC25A42, MTG1, PLIN2, SOX15, ZBTB40, HSPB9, ZBTB34, CCDC88B, CPT1A, ETFA, GRIK1, NPEPL1, ROM1, ZNF48, ACAA2, SIGIRR, C12orf75, GHRL, BRF1, CLDND2, CRABP2, CCDC194, LY6G5B, HSD17B8
Column: 41598_2022_12763_MOESM9_ESM.docx-6-Gene_symbol
Caption: Supplementary Tables

Genes (36): EEFSEC, DCTN2, NIT1, NDUFA7, ZNF428, MT-CO2, MT-ND5, ENOX2, DSTN, SPCS1, MT-ND1, MT-ATP6, FZD2, TRAPPC2L, ARL2BP, GZF1, DEDD, PDCL, MEN1, MRPL9, SLC10A3, CCDC51, HSPA1L, SHARPIN, MT-ND4, ATMIN, JMJD4, HAUS2, PAIP1, LSM1, EDARADD, CHCHD4, MEA1, PPP1R7, OTUB1, RHNO1
Column: 41598_2022_12763_MOESM9_ESM.docx-7-Gene_symbol
Caption: Supplementary Tables

Genes (13): GHRL, JMJD7-PLA2G4B, ACAA2, PAIP1, ATMIN, LSM1, FZD2, SPCS1, ETFA, PDK4, CRABP2, MT-ATP6, SIGIRR
Column: 41598_2022_Article_12763.nxml--mRNA_symbol
Caption: having target information available. The associated mRNAs and pathways related are shown in Table **1**  Selected miRNAs target mRNA and the relevant associated pathways as per IPA databaseACAA2ATMINCRABP2ETFAFZD2GHRLJMJD7-PLA2G4BLSM1MT-ATP6PAIP1PDK4SIGIRRSPCS1

Paper: PMC9133073
